Paper: PMC5570923
Source: Rummagene, which extracts columns of genes from supplementary tables. Genes are given as human symbols even where the study used another organism, and not in the table's order.

Column: 41598_2017_8865_MOESM5_ESM.xls-Summary-Gene_symbol
Caption: compared to sham (Mann –Whitney pair-wise comparison test, fold change > |2|, n = **3**)  Suppl. Table 3
Genes (920): A2M, ABCA1, ABI3BP, ABL1, ACADM, ACADSB, ACOT7, ACP3, ACSL1, ACSL4, ACTB, ADAM10, ADAMTS1, ADAMTS4, ADCYAP1, ADH4, ADK, ADORA2B, AGRN, AIF1, AKAP6, AKAP7, AKR7A3, AKT1, ALDH1L2, ALDH2, ALDOC, ALK, ALOX5AP, ALPL, AMER2, ANKH, ANKRD1, ANKRD33B, ANO3, ANO6, ANXA1, ANXA5, ANXA8, AP1S1, APBA2, APBB1, APC, APOBEC1, APOD, APOH, APP, AR, ARG1, ARG2, ARID5A, ARL11, ARL4A, ARL6IP5, ARPC1B, ARRDC4, ASGR2, ASIC1, ASIC2, ASS1, ATF3, ATG12, ATN1, ATOSA, ATOSB, ATOX1, ATP1A1, ATP1B1, ATP1B3, ATP2A2, ATP2B2, ATP2B3, ATP5IF1, ATP5MC1, ATP6V0A1, ATP7A, ATP9B, AXL, B3GNT2, BAALC, BAG2, BAMBI, BAX, BAZ1A, BCAN, BCKDHB, BDNF, BEX1, BGN, BIN1, BNC2, BOC, BOK, BOLA3, BPHL, BTG1, BTG2, C1QA, C1QB, C1QC, C1QTNF2, C2, C3, CA2, CACNA2D1, CADM1, CADPS, CALB1, CALCA, CALCB, CALM1, CALML4, CAMK2D, CAMSAP2, CANX, CAPNS1, CASKIN1, CASP3, CASP6, CASR, CAST, CATSPERZ, CAVIN3, CBLN2, CCDC74A, CCK, CCKBR, CCL2, CCND3, CCT5, CD24, CD276, CD37, CD44, CD53, CD55, CD63, CD74, CD83, CD9, CD93, CDC42EP2, CDC42SE2, CDH11, CDHR5, CDKN1A, CDKN2B, CDS1, CEBPB, CEBPD, CES5A, CFH, CGNL1, CHGA, CHGB, CHL1, CHODL, CHRNA1, CHRNA3, CHRNA7, CHRNE, CHST1, CHST8, CIDEA, CIDEC, CISH, CLDN4, CLEC10A, CLEC3B, CLEC7A, CLIC1, CLIC3, CLIC4, CLN8, CMTM3, CMTM7, CNP, CNR1, CNST, CNTN1, CNTN2, CNTNAP2, COL10A1, COL1A1, COL2A1, COMT, COQ3, COQ8B, CORO1B, COX17, CP, CPE, CPNE8, CPNE9, CPT1A, CPT2, CRABP2, CREB1, CREM, CRIP1, CRISP1, CRLF1, CRMP1, CRTAC1, CRYAB, CRYBA2, CSF1, CSK, CSN1S1, CSRNP1, CSRP1, CSRP3, CTBP2, CTSC, CTSH, CTSS, CTTNBP2, CTXN1, CXCL16, CYB561, CYBB, CYCS, CYFIP2, CYP1B1, CYP2S1, CYP4B1, CYP51A1, CYP7B1, DAZAP2, DBN1, DCN, DDIT3, DDIT4L, DDN, DENND2C, DGKG, DHFR, DIXDC1, DKK3, DLG5, DNAJC6, DNASE1, DPP10, DPP4, DPP6, DPYSL4, DRD2, DRGX, DSC2, DTNBP1, DUOX2, DUSP26, DYNC1I1, DYSF, ECEL1, ECI2, EEF1A2, EEF2, EEF2K, EEPD1, EGFR, EGR1, EHBP1, EHD3, EHMT2, EIF4A1, ELAVL2, ELF1, EMC9, EML1, EMP1, ENPP2, EPHX1, ERBB2, ERBB3, ESYT1, ETS2, ETV1, EXOC5, EZH2, F2R, F3, FAAH, FAM111A, FBLN5, FBN1, FCER1G, FCGR2A, FCGRT, FDFT1, FEM1C, FGF1, FGF12, FGF2, FGF9, FGL2, FLNB, FLNC, FLRT3, FMNL1, FN1, FNDC5, FNTA, FOSL1, FOXD3, FOXN3, FRMPD1, FSTL1, FXYD2, FXYD5, FZR1, GABBR2, GABRA1, GABRA5, GABRG2, GADD45A, GADD45G, GAL, GALNT14, GALNT5, GALR2, GAP43, GCH1, GCLC, GCLM, GDI1, GDI2, GET1, GFAP, GFRA1, GFRA2, GFUS, GGT5, GHR, GJA1, GLG1, GLRX, GNA14, GNAI1, GNAS, GOT1, GPAM, GPC1, GPC3, GPD2, GPR158, GPR68, GPR85, GPR88, GPRC5A, GPX1, GREM1, GREM2, GRIA2, GRIK1, GRIK5, GRIN1, GRK6, GRM4, GRN, GRXCR1, GSTA5, GSTM1, GUSB, GZMB, H1-0, HABP4, HAMP, HAPLN1, HARS1, HAUS8, HDC, HES1, HK2, HLA-DRA, HMGCR, HMGCS1, HMGCS2, HNRNPA1, HOMER3, HPD, HPSE, HR, HRK, HSD17B8, HSD3B1, HSPB1, HSPE1, HTR1D, HTR3B, IAPP, IBSP, ICAM1, ID2, IDE, IDH3G, IER5, IFFO1, IFITM1, IFNGR2, IFT27, IGF1, IGF2, IGFBP3, IGFBP6, IGSF23, IGSF8, IKBKB, IL13RA1, IL18, IL1R2, IL24, IL2RG, IL33, IL4R, IL6, IL6R, INPP1, INPP5D, IPO5, IRAK3, IRF1, ISCU, ISL2, ITGA6, ITGA7, ITGAL, ITGB1, ITGB4, ITGB6, ITPKC, ITPR3, IVD, JAG1, JAK2, JMJD1C, JUN, JUNB, KANK2, KCNA1, KCNA4, KCNAB1, KCNB1, KCNC1, KCND3, KCNK12, KCNK4, KCTD5, KHK, KHSRP, KIF22, KIF2A, KLF5, KLF7, KNTC1, KRT19, KYAT1, KYAT3, LAMA5, LAMB2, LAMP5, LAPTM4A, LCE1F, LCP1, LDB2, LDHB, LGI1, LIMK2, LIMS1, LIPA, LITAF, LOX, LOXL1, LPL, LRP12, LRRN2, LTBP1, LYZ, MACF1, MAFB, MAL, MAN1A1, MAOA, MAOB, MAP1B, MAP3K12, MAP6, MAP7D1, MAPK10, MARCKS, MASP1, MBP, MCM5, MDH1, ME1, MEDAG, MEIS3, MEX3B, MGP, MMD, MMP11, MMP16, MMP3, MOBP, MPDZ, MSMB, MT1A, MT3, MTHFD2, MUSTN1, MX2, MYC, MYD88, MYH9, MYO10, MYO1B, MYO1E, NACC2, NAP1L1, NAP1L5, NARF, NCAM1, NDRG3, NDUFA3, NDUFA5, NDUFS4, NEDD4L, NEFH, NEFM, NES, NET1, NEU2, NFIL3, NFKBIA, NGEF, NHERF2, NIBAN2, NINJ1, NKAIN1, NLN, NMB, NOG, NONO, NOTCH1, NPHP1, NPPA, NPTX1, NPY, NPY1R, NPY5R, NRCAM, NRG1, NRIP1, NRN1, NRSN1, NRXN3, NSG1, NTRK2, NTRK3, NTS, NUPR1, NYAP1, OPHN1, OSBPL7, OSGIN2, OTUD1, P2RX2, P2RX6, P2RY2, P2RY6, P4HB, PABPC1, PACSIN1, PADI3, PAFAH1B1, PAK2, PAK3, PALM3, PALMD, PANX1, PATJ, PC, PCDH19, PCMT1, PCNX1, PCOLCE, PCOLCE2, PCP4L1, PCSK2, PCSK9, PCTP, PDCD2, PDCD6IP, PDCL3, PDE4B, PDE6B, PDE8A, PDGFRA, PDHA1, PDLIM1, PDLIM4, PDPN, PDYN, PEA15, PENK, PERP, PFKL, PGAM1, PGK1, PGM1, PHB1, PHLDA3, PIK3CA, PIP5K1B, PITPNM2, PKIG, PKN1, PLAAT3, PLAT, PLAU, PLAUR, PLCB3, PLCD1, PLCD4, PLD4, PLEK, PLEKHD1, PLEKHO1, PLPP2, PLPP4, PLXNB1, PNLIP, PNP, POLR1G, POU2F1, PPHLN1, PPM1B, PPM1F, PPP1R12A, PPP1R18, PPP1R1A, PPP1R1C, PPP1R7, PPP3CA, PPP3CB, PPP3R1, PPP4R1, PRC1, PRDX6, PRELID2, PRKAR2B, PRKCB, PRKCE, PRKCZ, PRKG2, PRLR, PRMT8, PRNP, PROCR, PRRT1, PRSS23, PSMA2, PSMB5, PSMB8, PSMB9, PSMC2, PSME1, PTEN, PTHLH, PTMA, PTN, PTP4A1, PTPN1, PTPN5, PTPRC, PTPRH, PTPRJ, PTPRM, PTPRO, PVALB, PVR, PWWP3B, PXDN, PYGB, RAB27A, RAB31, RAB33A, RAB33B, RAB3A, RAB3IP, RAB4A, RALGDS, RARRES1, RASA1, RASAL2, RASD1, RASGEF1C, RASGRP1, RBFOX2, RBFOX3, RBP1, RBP4, RCAN1, RCOR1, RCOR2, RELL1, RESP18, RET, RGS10, RGS12, RGS4, RHEB, RHOC, RHOQ, RHPN1, RIPK3, RIT2, RND1, RND3, RNF11, RNF112, RNF182, RNF2, ROBO2, RPSA, RRAD, RTN4, RTN4RL1, RUNDC3A, RUNX1, S100A13, S100A3, S100A4, S100A6, SBF1, SBNO2, SCAMP1, SCAMP2, SCG2, SCG5, SCN10A, SCN11A, SCN3A, SCN3B, SCN8A, SCP2, SDC1, SDC4, SDCBP2, SEMA3C, SEMA3G, SEMA4D, SEMA4F, SEMA6A, SERF2, SERPINA1, SERPINA3, SERPINB2, SERPINE1, SERPINE2, SERPINF1, SERPINH1, SGK1, SHF, SHROOM3, SIDT2, SLA, SLAIN2, SLC12A4, SLC14A1, SLC16A1, SLC18A2, SLC1A1, SLC1A3, SLC22A23, SLC25A29, SLC25A5, SLC2A1, SLC3A1, SLC66A3, SLC6A6, SLC7A5, SLC7A6OS, SLCO2A1, SLFN13, SMAD1, SMAGP, SMPX, SNAP25, SNCA, SNN, SOBP, SOD2, SOD3, SORL1, SOX10, SOX11, SPARC, SPARCL1, SPATS2L, SPP1, SPPL2A, SPR, SPRR1A, SPTBN2, SQLE, SRPRB, SRSF5, SSH1, SST, SSTR2, ST3GAL4, ST6GAL1, ST8SIA3, STAC2, STK10, STMN4, STOM, STX1B, STX2, STXBP1, SWI5, SYN1, SYN2, SYNE3, SYT1, SYT3, SYT6, TAC1, TACSTD2, TAGLN, TAP1, TAP2, TAX1BP3, TCEAL5, TCF19, TENT5A, TET3, TF, TGFBI, TGM1, THAP4, THBD, THBS4, THSD7A, THY1, TIAM1, TIMP1, TJP1, TLE4, TLE5, TLN1, TM4SF1, TMBIM1, TMEM117, TMEM132E, TMEM150C, TMEM176A, TMEM196, TMEM43, TMEM45B, TMEM54, TMEM86A, TMEM98, TMOD1, TNFRSF12A, TNFRSF1A, TNFRSF21, TNIK, TP53, TP53I11, TPBG, TPM2, TPM4, TRIB2, TRIM24, TRPV1, TSC2, TSLP, TSPAN8, TSPO, TST, TTLL7, TUBB6, TXNRD1, TYRP1, UAP1, UBASH3B, UBE2G1, UBL5, UCN, UFSP1, UGDH, UGT1A1, UGT8, UNC13C, USP3, UTP6, VAMP1, VAMP2, VAV1, VAV2, VGF, VHL, VIP, VKORC1, VLDLR, VSNL1, WBP4, WDR1, WNT4, XDH, XYLT2, YBX1, YWHAH, YWHAQ, ZFP36L1, ZFP91, ZFR2, ZYX
